Gene lists read by software from the paper's tables and supplementary files (Rummagene). Names were converted to human gene symbols, whatever the organism studied; row order is not kept.

Genes (49): APOC1, AREG, C1QA, CADM1, CCL19, CCL2, CCL5, CD160, CD24, CD34, CD74, CLDN5, CLEC9A, COL1A1, COL1A2, DCN, FOXP3, FTL, GNG4, GNLY, GZMB, HBA1, HES1, HPN, IGLL1, IGLL5, IL32, IL7R, ITGB1, JCHAIN, KLF4, LILRA4, LST1, LTB, LYZ, MZB1, PF4, PLVAP, PRDX2, PRTN3, S100A8, S100A9, SPARCL1, SPP1, TCL1A, TFF2, TOP2A, TPSAB1, TPSB2
Column: mmc4.xlsx-Sheet1-Gene_name

Paper: PMC11770216
